Paper: PMC6881479
Source: Rummagene, which extracts columns of genes from supplementary tables. Genes are given as human symbols even where the study used another organism, and not in the table's order.

Column: DataSheet_1.docx-3-Gene_Symblo
Caption: of these studies are purely descriptive (studies with n > 5 are detailed in **Supplementary Table 1**)  Click here for additional data file
Genes (20): BICD1, CAPZA2, CD2BP2, CLIP2, DMP1, EHD3, FCSK, HGH1, IFNA14, IFNA7, LBH, POLG2, REPIN1, STEAP3, VPS53, ZFP82, ZKSCAN5, ZNF648, ZNF716, ZNF735

Column: DataSheet_1.docx-4-Gene_Symblo
Caption: of these studies are purely descriptive (studies with n > 5 are detailed in **Supplementary Table 1**)  Click here for additional data file
Genes (18): B3GNT7, C2orf81, CMTR2, DIDO1, FSHR, GPRIN1, MT-ND3, MT-ND4, PRDM2, PRDM9, RAB5C, RGS16, RNF122, SDAD1, SLC18A1, SLC6A1, SPOPL, TBC1D22A
